Gene lists read by software from the paper's tables and supplementary files (Rummagene). Names were converted to human gene symbols, whatever the organism studied; row order is not kept.

Genes (13): AUTS2 CLHC1 ESD GLIS3 HAS1 IL17RD KALRN NDP PIGB RPL31 SEPSECS TPX2 USP43
Column: 13148_2020_Article_874.nxml--Gene
Caption: Table **2**  Novel associations between VEGFA levels and DNA methylation in a subset of the STANISLAS Family Study, after Holm-Bonferroni correction (P < 1.6 × 10−07). Data retrieved from the CpGassoc annotation fileRPL31GLIS3TPX2SEPSECSLOC338799, SETD1BNDAUTS2PIGBIL17RDKALRNUSP43HAS1ESDCLHC1SOX2OT

Genes (11): AUTS2 ESD GLIS3 HAS1 IL17RD KALRN PIGB RPL31 SEPSECS TPX2 USP43
Column: 13148_2020_874_MOESM1_ESM.docx-1-Nearest_Coding_Gene_s
Caption: forty-one probes whose methylation was associated with VEGF-A concentration in cellular extracts (Sup. Table **1**)  Additional file 1: Sup. Figure 1. Genomic environment of six CpG sites. Dark green regions present a CpG site, numbers on left and right of the box indicate a location, within which CpG can be found. Nearest genomic features upstream (left) or downstream (right) are presented for each CpG. Distance (bp) between each CpG and genomic feature is indicated in light green regions. Turquoise squares present CTCF regions, red promoter region and yellow enhancers. Square brackets [ ] indicate that CpG is located within genomic feature. Seven different PBMC cell types were looked up (Sup. Table 1). Number 1-7/7 in each box of particular genomic region is indicating in what extent this genomic feature is presented in PBMCs. Diagrams on the top are presenting patterns of genomic features that can be found in the genomic environment of CpGs. We can see that in the immediate proximity of CpG enhancers are the most common and that with distance, genetic features become less common (regions of non-coding DNA). Sup. Figure 2. Genetic environment of fourteen CpG sites. Sup. Table 1. Forty-one significant CpG sites related to VEGF concentration derived from PBMCs extracts. Sup. Table 2. Summary table explaining the potential functionality and biological plausibility of each of the 20 significant CpGs and their nearby genes. Sup. Table 3. List of VEGF genes, VEGF receptor genes and VEGF-A-related genes. Genes in direct relation to VEGF-A were determined with STRING tool (http://version10.string-db.org/), the location was retrieved using Ensembl (www.ensembl.org/). Sup. Figure 3. Analysis of significant CpG sites. MethylGSA, a Bioconductor package was used to find relevant physiological pathways. Significant results are presented in the figure

Genes (9): HIF1A IGF1 MMP9 NRP1 PGF SRC TGFB1 VEGFD VWF
Column: 13148_2020_874_MOESM1_ESM.docx-2-Gene_Name

Paper: PMC7273671
